Paper: PMC6742760 (part 1 of 4)
Source: Rummagene, which extracts columns of genes from supplementary tables. Genes are given as human symbols even where the study used another organism, and not in the table's order.

Column: 41467_2019_12079_MOESM5_ESM.xlsx-Data_S3A-Supplementary_Data_3A_A_list_of_upregulated_genes_from_smaller_size_cancer-specific_TADs_in_prostate_cancer_cells_C42B_vs_RWPE1
Caption: example, in normal cells, there is one large TAD at chromosome 15q12 containing the GABRB**3**  Supplementary Data 3
Genes (253): CYP2R1, ARMC3, HSPH1, DNAJC6, HYPK, TSPAN15, MMP11, THOC2, C2orf76, PRMT6, RAB39B, THSD7A, TTC29, ZNF93, PCDH20, RARB, UPRT, RTKN2, MYO5C, WNK2, NMNAT3, ZNF682, CFAP221, ADCK1, EIF3M, SEL1L3, GPR27, GABRB3, H4C3, UGT2B28, UFM1, SHANK2, CACNA1H, HLX, ZNF714, RAI2, POLQ, DMBX1, F8A2, ZNF429, AMZ2, GABRG3, XIAP, ZNF100, FCGBP, RTN1, MIPOL1, CDK14, MXRA8, VSTM2A, LPP, ATOSA, KCNN2, VWF, IFT88, ZMYND15, ZNF260, TCERG1L, GUCY1A2, MKRN3, CPT1C, CFAP47, ZNF382, GSTZ1, ZNF850, MZB1, TMEM63C, MRPL20, ZNF708, CFAP52, ENOX1, MANF, H4C8, THNSL2, COA6, CSMD1, POTEE, SLC16A6, MDGA2, CRELD2, PTPRR, STXBP5L, NPIPA5, VPREB3, PBLD, PABPC5, PDE3B, EPHB1, RXYLT1, STAG2, PRAC1, ATOH7, SNX4, GXYLT1, SDHAF3, PEG3, C8orf76, PAX9, LRRN1, TMTC2, FAAH, POU4F1, FAM174B, MAGEE1, ZDHHC15, GABRA5, FAM120AOS, ZNF248, COL9A3, VWDE, HPD, SNRPN, IL17D, TBX3, AK4, ZNF92, FAM241B, CIPC, ZFP82, POT1, BCAT1, TTLL6, ZBTB41, ACSL6, PEX2, NRXN3, CASD1, CPLX1, MPV17L, ANKRD65, ARSG, HOXB13, SP4, BANK1, C22orf15, ZNF84, RAB6B, PTER, ALG13, ZNF780A, CCSAP, FAM3B, NUP210, RFX3, MYO1D, PPP3CA, FKBP4, TMEM200C, CXCL16, WT1, HEBP2, JKAMP, TAS1R3, ADRA2A, SRPRB, IMPG1, ZNF254, TXNRD3, ZIC4, AR, CUL5, DIRAS2, ZNF148, PRAC2, SMIM20, EIF4E3, APBA2, ZNF566, BMI1, XPO4, ZIC1, PARPBP, TXLNB, ZNF726, NQO1, DGKQ, RPL10L, VWA1, ABCB7, PYGO1, H1-2, NTNG1, HLA-DQB1, CALCB, PIK3R3, TBL1XR1, TMEM47, ADAM23, DBI, DGKB, EEF1A2, SLC2A5, LRRC9, ATPAF1, SPAG6, CHCHD10, NBPF1, ZNF365, PRRG2, TBC1D31, TAFA4, SLC12A8, CDK5R1, NEXMIF, SYTL4, DRICH1, FOLH1, SLC26A1, SOX11, TMEM37, LUZP2, SLC16A2, PRTG, RAB39A, SOX8, GNG13, ZNF780B, TMPRSS2, ZNF583, IL4I1, ELL3, NR2F2, TSPAN1, SLC25A21, SNURF, XKR9, TUBA3E, VCX, TMEM98, UQCRFS1, ZNF582, TACR2, KCNQ2, DNM3, ST8SIA2, NLGN4X, RAB6C, RGPD2, ABRACL, SLC23A1, ATAD2, FOXG1, CD9, FGF13, LIPT2, UQCRH, VBP1, CHRNA4, WBP11, CRYL1, RCN3, USP43, CBLN2

Column: 41467_2019_12079_MOESM5_ESM.xlsx-Data_S3B-Supplementary_Data_3B_A_list_of_upregulated_genes_from_smaller_size_cancer-specific_TADs_in_prostate_cancer_cells_22Rv1_vs_RWPE1
Caption: example, in normal cells, there is one large TAD at chromosome 15q12 containing the GABRB**3**  Supplementary Data 3
Genes (253): DACH2, BCOR, LRRN1, FAM241B, HOXB13, BANK1, VSTM2A, IL17D, TMPRSS2, SERPINI1, ABRACL, CNTNAP5, PTCHD1, PDIK1L, PRAC1, TCN2, NBPF1, GUCY1A2, ZNF429, PRAC2, SYTL4, GAREM2, IL17REL, MKRN3, CDH7, ZNF676, SLC10A7, GSTZ1, DGKQ, DOK6, DECR2, CUL5, ADAM23, MPV17L, KCNMB2, UGT2B4, LAT2, ZNF10, PASD1, ZNF723, TF, NUP210, TCERG1L, RAB39A, F2RL3, PRRG2, ZNF729, VCX3A, DIRAS2, PRRX1, ATOH7, KCNK3, CFAP52, CPT1C, ZNF667, NTNG1, SLITRK5, ZNF850, TTLL6, ZIC1, FGF13, DDX53, SHANK2, MDGA2, SIPA1L2, MEGF9, PRMT6, ACSL6, RALYL, ECT2L, C17orf58, ITM2A, POU4F2, NHSL1, ZFP82, LRRTM1, ZNF728, ZNF682, ZNF566, ZBTB20, POTEF, DOCK3, PCDH11X, MYO5C, PBLD, LUZP2, KCNQ2, CIPC, GOLGA6L7, ZMYND15, COL9A1, DNAJC6, TMEM37, GRIA2, ZNF730, STXBP5L, HECA, NRSN1, ELMOD1, DNM3, ELOVL4, RAB39B, WT1, CALCA, CPLANE2, PARPBP, DRICH1, CALM3, INO80D, MOV10L1, MAP1A, TSPAN1, GPR27, PDE3B, CRELD2, SLC49A3, WARS2, APBA2, SEC14L4, PAX9, PABPC5, KCNH8, ZNF98, PIM3, RAI2, LRMDA, MYO1D, HCN1, CXXC4, IRX3, CACFD1, FAAH, PPP3CA, CXCL16, ANKRD30B, WNK2, NKX2-1, SLC25A21, ZNF257, SELENOI, DMBX1, DPP10, CPLX1, CALCB, ZC4H2, MDH1B, PIK3R3, TMEM63C, NLGN1, CTNND2, PCDH20, ZNF727, NXPH1, ERV3-1, ZNF93, CA10, POTEC, RTN1, REPS1, LCORL, DACT3, H3C4, RFX3, PYGO1, GLRB, SNX4, ZNF804A, CSMD1, GNG13, HEBP2, RGPD2, ZNF726, HLA-DQB2, NEXMIF, IMPG1, GABRB3, MYT1, ZNF492, ATG10, RAB6B, BTBD9, SLC16A2, ZC3H12B, PRTG, ARSG, DCDC2, CFAP221, ZNF117, ZNF708, ZNF493, PCDH10, CCDC74B, ZNF100, ZNF140, TBX3, CRYL1, ZNF736, PEG3, USP43, DRC7, ZFP14, ZNF43, HLA-DQB1, ST6GALNAC3, RAB11FIP3, SLITRK1, MZB1, SLC16A6, LRP1B, ARMC3, ADRA2A, ENOX1, SNTG1, SCML2, PROB1, GAL3ST1, RARB, ZNF583, TSPAN15, SOX11, TMEM47, ZNF582, COL9A3, ZNF253, CCSAP, ZNF680, AR, SLC2A5, FCGBP, EPHB1, TMEM98, ZNF99, ZIC4, ZDHHC15, INSC, ZNF208, C22orf15, OCRL, CNTN4, ZNF506, RTKN2, MTMR8, GOLGA8M, SLC26A1, FOLH1, CBLN2, ATPAF1, ZNF254, C2orf76, FAM174B, MAGEE1, VPREB3, MIPOL1

Column: 41467_2019_12079_MOESM7_ESM.xlsx-Data_S5B-Unnamed_1
Caption: characterize high-resolution chromatin contact loops, we identified intra-chromosomal significant loops (using a range of **5**)  Supplementary Data 5
Genes (1881): SCLY, YY2, MXD3, TOB2, CD9, ACAD9, EPHX1, TNFAIP2, SLTM, THAP1, ZMYM3, GNL3L, MSL2, ANKH, BNIP3, KLK3, FAT1, NEK9, HELLS, EIF1, MRPS27, AP1AR, ZNF74, NCAPG2, SUSD2, WNT7B, ATMIN, ZNF703, H2AC6, U2AF1, NDFIP1, SAP18, CDC7, HOXA4, MARCKS, ISCA1, RALBP1, CIB1, PREB, SF3B1, AR, IRX3, FADS3, DERL1, BTG1, FAIM, FGFBP3, DELE1, DDX39A, CPT2, PLPP1, UBA1, PDXDC1, WIZ, NPC1, ARRDC2, GSTK1, REXO4, STRN4, VCL, TMED2, IVD, TIMM21, COL1A1, TAOK3, EBPL, SYAP1, SF3B5, RPS7, GALE, NINJ1, SP3, DLX1, TM4SF1, NAPG, SMPD2, MON1B, SAC3D1, TNK2, ATP6AP2, POM121C, RBX1, TBX1, CD37, SNX12, AK1, GTF2E2, SMARCD1, TOR2A, SLC71A1, SIRAL2, SEC61A1, SLC25A15, VAPA, PTMA, C11orf58, SAP30, MAPK13, LMTK2, METTL9, RPF2, SLC25A51, SSR3, YWHAQ, AHCY, ARFGEF2, PPID, PPIL4, AP3S2, LTBP4, SEC16A, NOM1, SCARB2, TLE5, RCN2, RPL13, AP3M2, ARFRP1, SECISBP2L, WEE1, RRS1, USP3, SAMD1, CORO2A, PCYT1A, LSM14A, NECAP1, MRPL30, SNRPA1, TMED7, GGH, PRUNE2, NIPA1, DDX50, HTATSF1, TBCCD1, QTRT1, PIGV, TJP1, GSS, SACK1F, RPS4X, MICA, CKS2, LNPEP, ZC3H18, CTCF, KARS1, BHLHE40, EVI5L, ZNF852, MPZL3, AMACR, AKR7A2, HSD17B10, SH3GL1, NTAN1, PEX39, LMBR1L, SRSF3, IQCC, BMI1, PRKAR1A, TPRG1L, RPL38, CDC42BPG, ING2, ZNF784, MXD4, DTD2, GGPS1, TEX2, DSC2, KIF22, NPEPPS, LRRC75B, MAPK14, PRPS1, PEX10, FASTKD4, ZBTB33, DARS1, RNF213, ERRFI1, TMEM218, TARBP1, ELL2, PGM2, RBM22, CAD, PNO1, BPHL, FAM43A, MCCC1, BUB1, SNAPC1, PEX13, VTA1, MTCL2, MKLN1, IDI1, DHX30, PEX11B, MYH9, FANCE, TIPIN, RAB12, PIK3C2B, GCC2, CRIPT, ATP6V0E1, ATR, BLCAP, ACTL6A, PDHX, KLK4, ENAH, MYO6, LIMCH1, MAGEF1, SMARCC1, SMAP2, NEIL2, RAB5A, ABCF3, HMGN4, SINHCAF, POLE4, MTMR4, DNAJB12, EIF5AL1, THAP7, CDV3, BOD1, CYB5A, STC2, GPATCH11, ZFP62, ARL5B, ARL2, CSRNP2, CWC15, CDK5R1, ZNF639, RFT1, NFKB2, FITM2, RXRA, ITGB1, FJX1, KCTD15, EGLN1, ABCC1, HFE, CENPU, ZMIZ2, FIGNL1, LRRFIP1, SLC35B4, MRPL44, SNIP1, TP53INP2, BBS4, GSTM3, CAP1, SERTAD1, FAM32A, JAG1, KLHDC2, DDX1, NAPA, SESN2, BRD2, MAFB, CCT2, NAP1L1, SCD, SNRPC, ZNF440, RPL36A, PJA2, SARAF, PIK3CB, GUCY1A1, BTAF1, XPO1, DPP9, CYB561, KMT2D, TFB2M, BCL9L, USP25, RAP2C, TMEM214, DDX46, ACAT1, HNRNPLL, CZIB, TRAPPC2L, FAM220A, TMEM41A, MRPL28, RHOU, ERAL1, BZW2, HBQ1, ZPR1, IBTK, SGO2, USP22, CAPZA2, C1GALT1C1, BCL2L1, VAPB, MRPS18A, LSM10, CYFIP1, ZNF18, INTS10, NSD1, CDK9, HMOX1, OTULINL, ZNF317, IQGAP1, HMGB2, POLQ, HOOK1, B4GALT1, APMAP, EGFR, FBXO9, SNRNP48, DDX18, TMEM87B, BAK1, H4C3, CALM1, UQCRB, GNPNAT1, SIDT2, RPL7L1, ZIC5, SRSF8, YPEL5, ASB6, DYNC1I2, USP27X, PRIM1, NECAP2, SDC1, NKRF, TMEM141, MAPKAPK3, SPOUT1, MAN2A2, ENTPD4, DEF6, NUDT15, TRAP1, C9orf152, SNRPB, ERCC3, BCL6, SLC35H1, TACO1, XPO4, CAPN2, CCDC9B, CCDC74A, SOX9, CLCN3, STAM2, GAS2L1, MRPL42, BFAR, CLK1, STOM, CNBP, ERGIC2, RNASEH2C, TIFA, FOXO4, MCM3, TMEM33, CTNNA1, BAMBI, CBX4, F2RL1, SECTM1, MSL3, PRDX3, SLC25A33, LANCL1, NEMF, ZNF706, ZBTB39, FDPS, DCK, PTGR2, PPP2R2A, NTPCR, CSNK1A1, EIF2D, TRAPPC5, TTF2, POLDIP3, ORAI3, VPS18, ZC3H15, EMP2, DEGS1, PIGA, LTV1, NAMPT, CCDC124, BEX3, ARHGAP35, PIGH, AP2S1, LETMD1, PCSK7, YBX3, FZD4, ARID5A, GLS, B3GALNT2, CAPN7, SREBF1, NET1, ARFGAP3, LPAR3, DNAJC21, HEATR3, TUFT1, SETDB1, ASAH1, CD164, DHX40, PLOD1, NFRKB, CALCOCO1, BIRC2, RTCA, CSNK1G2, EIF1AX, ZNF3, ABT1, TMEM184A, ATP6V0D1, UBE2Q1, CDC42EP2, FRY, FBXO7, TUBGCP5, BRD3OS, CGREF1, PEX5, COPG1, MYCL, TSSC4, SNRPG, AMZ2, CCDC90B, ITPRID2, CDC16, DNAJC22, ORMDL1, SPTSSA, RRP15, RNF14, STEAP1, HILPDA, TOMM20, COMT, RNF168, INAFM2, ARAF, EIF4EBP3, MMADHC, TEFM, INTS8, MIA3, MRPS10, SLC26A2, DTL, PDIA6, ZNF689, TPD52, ZDHHC9, NHP2, TRMT5, SOWAHD, NPEPL1, RBM24, SRRM2, H1-4, SRA1, SYNRG, MESP1, PCM1, LZIC, HMGB3, APP, PHLDA2, CCDC50, BOLA3, TACSTD2, CDC50A, APEX2, NUP54, GLUL, HNRNPD, RHOC, EBP, EFNB2, IMPDH1, PAK4, RPUSD3, HACL2, UGDH, ATP23, H4C11, IDH3B, FEV, CENPE, DKC1, PWWP2B, TRAF4, ARFGEF3, KIAA2013, ZHX1, STEAP2, SGO1, RPL29, GNAI3, GPRASP2, PRKCSH, FANCI, FYRD1, ZMYND11, GTF2A1, TPP2, CRBN, HIPK2, UBE2N, FLNB, SF3B4, CHRNA2, EEF1E1, SFR1, ATP6AP1, TMTC3, EIF4E, NADK2, CITED4, AP1M1, CENPN, MKKS, TSEN15, TRIT1, AAAS, PHF12, NCLN, GTSE1, GLB1L2, TXLNG, MTHFR, ZZZ3, LGALSL, ST6GALNAC4, AADAT, ASTE1, DNTTIP1, C5orf24, GNG5, FRG1, ZFP36L1, DNAJC10, STC1, ZNF768, MICOS10, MRPL45, HJURP, NOP53, ALDH1B1, TRIP12, SIX4, SYPL1, TRIM13, AKT2, CENPF, HK1, HSPA13, ZNF518B, H2AZ2, LAMC1, ENTREP3, RASD1, FTL, CIPC, YEATS2, DENR, HDAC6, ARV1, ADRA2A, STK40, CDKN2D, AGA, SPOP, CHD1L, ORC2, LPIN3, KIAA0930, SNRNP70, TOMM40, UBE2A, ZDHHC6, EXOSC2, ACTR3, SKP1, UBA52, DLX2, DHFR, TRIM56, ZNF688, ZKSCAN8, TP53INP1, ACSS2, ZNF532, GALNT3, TTC21B, VCPKMT, MRPL21, CHAF1B, ST14, HEMK1, HOXA5, MTSS2, RSL24D1, PDCL, RPL26L1, NELFB, PSMD5, SBDS, SLC35B2, GINS1, GLG1, BRD7, ACBD3, MALT1, CTBP2, ACSL3, MRPS23, ALDH9A1, ATP5F1B, HTR3A, PMAIP1, INIP, TMEM54, CDC73, GADD45A, ADSL, DGKZ, COQ8A, H2BC12, ATP1B1, FBXL15, RNF20, ASS1, PPP2R5C, MIIP, RAMAC, RRP1, ASB8, ALDH3A2, ADCK2, FZD1, ZNF213, ZBTB2, FASTKD1, CSK, TET3, TXNL1, SMS, YWHAH, CHCHD5, SEC11C, LGALS8, SLC35F5, TBK1, KAT7, UMPS, PARP1, HAUS3, HCCS, BECN1, PLIN3, SPRY1, CFAP410, PHF6, PSMB3, COPS7B, TRIM45, ADH5, NUMBL, MT1X, ASB13, GCNT1, SELENOP, ZC3H14, SERTAD3, ARHGEF19, SIK1, MTOR, POMGNT1, EIF3H, SNAPC3, SMUG1, SEH1L, NDUFA9, SLC35A3, TIMM8A, SNTB2, KLF4, RAB18, ASF1B, CBX6, ADGRL1, EPHB3, NHLRC1, HLA-B, FOSL2, PSMD10, PSMC6, TP53RK, MAP7D1, LMNB2, SNRPE, CAPZB, MBTPS2, RBMX2, ABCB6, BRCA2, ZFP90, WDR43, BIRC6, MT2A, PLK3, MRPS30, SRP14, CDCA7, POP4, CSTF2, NPPC, PPP1CB, PRP4K, BAZ2A, TMEM126A, SURF6, ATP5PO, MAP2K3, MIOS, KLHL36, CHMP4B, AGGF1, TOPORS, NUDT4, NSRP1, IER5L, PIM3, ZBTB21, TUT7, TSC22D2, CEBPB, ERLIN2, KATNB1, TMEM63A, FOXP4, ECH1, ARMCX5, GLRX2, EEF1A1, STARD3, SRP9, DDX27, SIRT1, RBM34, ZNF593, NSMF, ABCC4, NACA2, GSR, QSOX1, BCLAF1, POLR2E, NHERF2, SPRING1, FARSB, BBS2, PPP1R12A, TADA1, RPS11, PSMD8, ZNF629, MFF, PITX1, MFN2, DBT, PWP2, FAM111B, IFNGR1, KMT5A, CLTA, RARS1, AP1B1, SDHB, GATAD2A, C1orf116, AZI2, MAT2A, TMEM158, GORASP2, RHOB, GPR107, MIS18A, ACADL, EID2, FAM219B, RFC4, MYL12A, NFIC, MRPL17, RPL31, RHOV, UBXN4, BMS1, MACIR, COG1, ID4, RPE, ZYG11B, NETO2, PRKAA1, PATL1, ZKSCAN5, HOXC8, ATP6V0E2, NCOR1, PLXNA3, SUCO, LEMD2, NOL8, CTU1, FNBP1L, HMGA1, PCNX4, SMC1A, ICE1, RBM17, ZNF862, PRKACA, TTLL12, DMAC2L, ARTN, PELO, TLCD3A, FBL, CNNM3, NUP160, PRDX6, PPIA, PCDH1, COX8A, RSAD1, RPL39, YTHDC1, PTGFRN, MRPS14, UBE2B, TSLIG3C, MKRN2, CD320, SAT1, SSB, CEP55, HNRNPM, PRAF2, UGP2, PPM1K, LDHD, SUV39H1, MTRES1, ENTPD6, ARL8B, GPATCH4, DLG5, ANAPC13, COPRS, ZCCHC2, MAPK1, DHX36, TM7SF2, EDRF1, PIM1, SLC38A7, DUSP4, KMT2C, CALML4, MSX1, TMEM201, ELOB, NTMT1, REX1BD, ALG10, COPS2, YIF1B, YARS2, ASCC2, ASNSD1, NAA10, HAT1, RESF1, CDAN1, CCDC86, RIOK2, ITM2C, PPP1R3B, RAB4A, TERF1, KLF3, RBBP4, FAM91A1, CAMSAP3, WWC1, CNDP2, APLN, DNA2, GRHL2, ZFX, NFKBIA, TREX1, SETD6, MAGT1, CDK2AP1, GNA11, BSDC1, NPAT, SLC11A2, ZNF598, ZNF485, ORMDL3, LIN7A, SLC25A37, GPT2, ZNF275, RPN1, NXT2, BAG5, ACTG1, JADE2, SHKBP1, GDI1, AHNAK, AIMP1, ZBTB10, UBE3C, PARL, RPS10, ACP1, ZC3H13, UQCC2, DNAJC11, PLEKHG4, CEBPD, NR1D2, CASP3, ADAMTS1, ZNF148, ZXDA, APEH, FOXO3, TMBIM1, TMEM18, HNRNPA0, AMPD2, OLA1, PGRMC1, PSMG3, RAB6C, HIF1A, FHOD1, MEX3B, POMP, TBL1XR1, PSMC1, MYLIP, LEO1, TASOR, NBPF10, YIPF5, TBX3, PARS2, MYBL2, PABIR2, MLXIP, SPATA20, GNB1, ADO, RRM1, RPL10A, CDK16, NANP, RNF187, UTP6, H1-2, SLC7A11, NOP56, LITAF, IGFBP3, CCNH, DHRS13, WDR1, FBXO38, TNIP2, TRAF5, GLO1, EPCAM, CHEK1, BTN2A2, CITED2, ELF3, COA7, PAX1, DYNLRB1, CHPF2, NECAB3, GOLGA5, DSCC1, OGFR, NCS1, AGPAT3, WDR55, BDP1, KAT5, SFTPA2, NARS1, SLC39A8, MAOA, NEMP1, IQCB1, NUBP1, ITPRIPL2, ULK3, PFDN4, SLC60A2, SOX4, TOMM40L, CFAP298, NUS1, RPS6KA3, SNX15, MRPL37, LBR, GCSH, SOCS2, TM7SF3, DSEL, GTF3C6, VAMP1, HSPA14, UTP3, LTO1, TRMT2B, PLXNA1, KHSRP, ANLN, CPD, PFKL, UBIAD1, ERMARD, AP1M2, ADNP, CHSY1, PYGB, DOHH, PMVK, VPS26C, MIMS2, MRM1, RGMB, TTPAL, PRMT2, XIAP, TEX19, INTS14, SPRYD7, TSPYL2, RAD23B, TMPRSS2, PEX2, DDX20, SMIM29, CCNL1, ATP5MC2, SEPHS2, SCAMP1, KDM4B, SLC22A5, KHDRBS1, YWHAZ, TRIB1, TARS1, MB, CCNB2, WNK1, KLC2, TRPM4, AKAP1, DYNC1H1, FAM8A1, SKIC8, LRRC10B, RRAGA, RBM15, ECHDC2, RTL8A, POLR1F, KDM3A, RPL37A, CCDC43, SPECC1L, RUVBL1, SAP30L, VEZF1, WWP1, WARS1, ERG28, RNF138, AFG3L2, STXBP2, PPP1R2, NQO1, DSG2, TRIM4, FAM241B, RTL5, CTBS, UQCR10, FZD5, CCND1, SYNM, HSPA1A, REEP3, TMC6, SLC25A4, TMEM47, PAFAH1B2, USP9X, TFAP4, RBM8A, ATRIP, GRB7, POLR2K, MPZL1, TRMT1L, RAMP1, XRCC2, NMB, MCM5, RBBP7, TMEM185B, FOXA1, POM121, DDX3X, ATXN10, MPHOSPH6, DLD, BLZF1, PAK1IP1, CYSRT1, H2AZ1, TOP3B, SGSM3, HAUS8, RIMOC1, UBE4A, PIAS3, CLSTN1, EXOC7, VPS29, RLF, ARRDC3, DPP7, DHX16, ATOSB, KRR1, SMCHD1, OCIAD2, PDXK, CBS, CCDC112, CNOT8, METTL2B, PYURF, STEEP1, DDIAS, THBS1, STK35, MYSM1, COG2, MAP9, KANSL3, ELOVL5, TMED10, CDKN1A, COQ7, TRIM35, E2F8, HOXC9, WDR26, CNNM4, ATP13A2, GEMIN8, MYC, SDE2, SLC5A3, NXPE3, TMEM59, COX17, VPS4A, GNL2, CALM2, ZNF503, ZBED3, GSTO1, KDM3B, TARDBP, ZNF644, COPZ1, ZCCHC8, RPS3A, NFAT5, HOXA10, LAMP1, USP40, RTF2, LSG1, BAIAP2L1, GID4, TRMO, ZNF217, CTSL, ZNF524, KLF6, HES1, PDRG1, IGBP1, GFM1, SLC38A2, TOM1L1, UBE2T, USP38, MARK2, KIF5B, OSR2, ACSL1, PPIF, RPL12, TMEM132A, VPS37C, ELK1, D2HGDH, OSTC, FAM204A, TRMT61B, PPA1, EIF4B, THRAP3, EFNA5, ZFP69B, PDCD5, RRP36, ISG15, PCBP1, SURF4, PTGR3, TTC14, CDK5RAP1, MTNAP1, H2AC15, RAB17, HOXA13, PLPBP, CASTOR1, ZNF764, CREBZF, PRC1, SKIC3, S100A11, SGPP1, GNAI2, NALF2, CNPY3, SYT4, BNIP2, EP300, SLC16A6, TAF1C, OPA1, CDKN1B, NCOA4, KIDINS220, LACTB, USP1, RPS13, DFFA, TSR2, FNTA, RRAGC, ZNF672, PHKG2, CDC20, ZCRB1, SF3B2, ALDH4A1, ZSCAN9, MELK, DNAAF5, USP11, L3MBTL2, CMAS, MTFR2, FAHD2A, SPTBN2, ZNF32, ARHGAP45, GADD45B, BLVRB, RPAP2, AHCYL1, LYRM1, OCRL, CFAP97, BLOC1S6, KLHL11, GRPEL1, P4HB, ZFP91, LAMTOR5, RPS21, ARL1, S100P, SPDL1, PGRMC2, SOWAHB, HSPE1, HINT3, CENPW, STAT1, NPR3, MNMIP1, IFT38, DPM2, PDK3, DHRS7, OST4, RFC1, TBC1D10B, RPP40, C6orf62, STK17B, PYCR2, MSANTD3, LRP3, FOLH1, RCBTB1, PPIG, MTMR1, CACUL1, HPS3, INPP5E, ETF1, GNPDA1, APRT, GPX4, FZD8, SLC35A2, SDF2L1, ZXDB, CBLN2, CCNI, COX11, KCTD5, PPP2R5A, FUT1, NVL, TCEAL9, SRSF1, ZC3H12A, IGFBP2, ID2, SMG7, TEX10, PRSS16, ABHD2, ZSCAN16, MRGBP, PCF11, GPI, GMNN, GTF3C5, LAMA3, GINS2, ADGRG1, MYCBP2, KMT5B, ICOSLG, CLU, ADPGK, ZBTB18, CDK1, GLUD2, WASHC5, H4C8, SMU1, CBFB, TIMM13, CAPZA1, MDH1, TMEM237, NOL11, H6PD, UBE2J2, MTRFR, FN1, CCAR1, ZMIZ1, NRN1, GADD45G, PABIR1, SMIM30, COX7A2, MYL12B, TRIM33, SLC44A2, NIBAN2, RASL11A, RRM2B, NADK, MATR3, WHAMM, TRPV6, JUN, CHPT1, SCML1, DUSP12, CEP70, PAX9, SUPV3L1, DSTN, HS6ST1, TOR1AIP2, PDS5B, WBP4, NACA, RETSAT, ENTPD5, TSPAN31, PRMT2IP, PPP2R3C, TOB1, EIF2S2, ADRA2C, TBC1D9B, CENPM, PERP, TFRC, PDZK1IP1, UBE2V1, BZW1, SNAI2, RHPN2, MTMR12, ANKRD12, SYCP3, PCBD1, MCUR1, ADAM10, UBE2E1, MPV17, AAR2, SLC25A45, ERCC6L, FBXO21, AGPAT5, NUPR1, DPF2, MARVELD2, CYB5B, AURKAIP1, LAMP2, COX6A1, RPL21, AKAP8L, HNRNPL, E2F6, ANKRD10, HSPA5, STX16, RBIS, RPL18A, MCFD2, SELENON, SYS1, ERCC4, TERF2, TSC22D3, NDUFS2, STAMBP, CLOCK, LDLR, DHRS4, CREB1, UBAC1, MDK, AKTIP, TSPAN1, CCDC34, RAD51C, DUSP2, PARK7, CPNE7, KCTD2, SIRT6, PPP1R3F, TTC4, GGCT, GSE1, FAM177A1, SFPQ, ARGLU1, MAF, OSER1, RNF149, APPL1, NUDT3, RAI1, VPS13A, UQCRC2, MBLAC2, HEBP2, NAA20, KLF9, H4C5, ZIC2, TUBA3E, SESN3, KANK2, ZNHIT3, CYB5R2, CTNNAL1, SNX3, LDLRAP1, ARF6, TMEM14C, ERO1A, SLC16A1, RIOK1, DEK, FAM50B, DNM1L, C19orf53, SMIM15, MAGED2, MICAL1, HDHD5, MTO1, FSAF1, CEP295, IPO8, YPEL3, CLEC11A, CDK18, ZFP36L2, AOC2, TELO2, BRPF3, MED12, ZSCAN2, ANKRD37, RAB8A, H4C1, MDM4, FAAP24, GRK6, TCOF1, SZRD1, ARHGEF26, BUB1B, PSMD12, MSMO1, EIF3I, LIN7C, INHBB, SMC5, SSBP4, EIF2S3, ARPC1A, HLA-A, PJA1, CLN5, RIPOR1, PHF8, CYB5R5, NAGA, MCCC2, NUP205, LONP2, AGL, MRPS12, MTFR1L, TMCO6, SNRNP27, HSP90AB1, NXT1, MRPL16, HBP1, SMIM13, POGZ, SLC25A28, SRSF6, NT5DC2, ELOVL1, CYP1A1, TAX1BP1, MSX2, KDM5C, GET4, ACTL10, RPL37, RPL34, NAA40, GNG12, COX14, NONO, ACADVL, NBN, DNAAF2, NETO1, DNAJA2, SLC30A5, RTL6, RANBP2, ADAT1, CCNE2, RPL7, MKRN1, FBXO30, NR2F2, LYSMD3, BBS10, MARS2, FBXL3, KRT10, SH2D4A, IRF2BPL, KDM6A, TBL2, ROBO3, RPUSD4, ATIC, ASCL2, EXOSC10, IGSF8, CLK2, CRISP3, NIPBL, FDX1, TOR1AIP1, NCOA6, SLC16A13, GNAS, BTG3, PPP2CB, IPO13, NBPF15, SLC25A39, C1RL, DCTPP1, RWDD3, PSMD11, ELP6, SCAMP3, ACTN1, PPM1A, OTULIN, NOTCH1, MCAT, GNPTAB, MECP2, PNPLA6, UBE2R2, CNIH4, NFYA, CDC23, FBXO28, RRBP1, ASIC1, ZNF845, NRBF2, TMEM165, TPX2, PNPT1, HSPA9, CILK1, UBXN2B, ADSS2, ORMDL2, WASHC2C, XTBD1, KIAA1586, NOTCH3, YIPF1, ZNF714, TMEM170A, GNB4, ALG3, NKAP, MFHAS1, CNOT11, COPS8, CCNB1IP1, PSMD9, TMEM184C, ATRX, LONRF1, TSC22D4, SCAF11, PTGES3, UTP14A, MFGE8, MRNIP, METAP2, CFAP36, NEK2, TGOLN2, UBE2G1, CABLES2, NBPF1, ZNF746, PSMD6, FASTKD2, MMD, CEP20, GOLGA8B, MID1IP1, CWC22, CDKN1C, DNPH1, SOWAHC, PPP4R1, NDUFV2, CAMK2N2, TMEM161A, IP6K2, TUBB4B, NT5C3B, WDR75, IFT22, RPS3, CMC2, SPINDOC, ARL4C, CTDSPL2, TMEM140, MMUT, TOR1A, HSPB1, HLX, WASHC4, MRPS33, IMPACT, EPOP, ADRB2, CDK19, NKX3-1, PLK2, PALS1, TOP2A, MOV10, YDJC, RFK, POLR3E, RRP1B, SLC35A4, IARS1, DDR1, B4GALT3, MTPAP, TRIM32, SLC19A1, SLC35B1, TBC1D16, ENOSF1, RFWD3, AMD1, CAMKK1, PMEPA1, DDX52, CCN1, HSD17B4, PAWR, PSMG2, LRFN1, ZFP41, NUDT11, RASSF3, PPP1R15B, SRM, SNURF, RPL11, CEP250, CNTF, ZBTB7B, STK26, ISY1, NUP133, RPL10, TMX1, LDHA, BRCC3, PANK4, ZNF322, HNRNPR, TXNIP, DYNLL2, SECISBP2, PWP1, SLPI, BPGM, BARD1, ODC1, CYB5R3, MOB1A, PPM1F, MRFAP1L1, TLE3, TBC1D20, ZFAND5, ATP5MC1, TASOR2, MCRS1, ATP8B2, RPS19BP1, DHX8, VANGL1, TRIB2, GADD45GIP1, ENKD1, COQ8B, ZNF33A, ZDHHC20, SLC38A10, PSMG1, RPF1, FAM53C, ABRACL, DUSP1, PGD, SCOC, LMNB1, RYBP, PGAP6, DBP, HSP90AA1, PTEN, ATP1A1, SEC61G, SDC4, ENHO
